Paper: PMC11793774 (part 9 of 25)
Gene lists read by software from the paper's tables and supplementary files (Rummagene). Names were converted to human gene symbols, whatever the organism studied; row order is not kept.

Column: ppat.1012456.s006.xlsx-CD163-MRC1--Unnamed_0
Genes (735): PSMA3, COMT, DYNLL1, S100A4, EIF4G2, LGALS8, WBP2, NECAP2, MZT2B, RPL10A, PRMT2, FAM162A, SPAG7, CS, RPS3A, RPS4X, SLC25A3, RNF181, ATP5PF, EEF1A1, ANXA2, CALR, PDCD2, TM9SF3, HSBP1, TMEM258, HMGA1, RAB8A, SNRPE, MMD, DAP, GPNMB, UBE2V1, RPS11, TRA2B, HSP90B1, SYN2, SLC25A10, PTGER4, CCT2, ANXA4, SLC38A6, MDH1, CD177, EGR1, FGR, TBCB, VAT1, RPL32, TPD52L2, ITPA, NAAA, AKR1A1, DRAP1, DNAJC8, BCAP31, CD48, MRC1, TRMT112, PLAAT3, PPT1, H2AJ, TXNDC17, DDX17, THRAP3, RDX, NDUFB4, GNS, KCNMB1, APLP2, PHB1, IL7R, DYNC1LI2, NDUFS2, LRRFIP2, RPS6, RPS7, RPS21, CD68, RNF13, SLC25A6, ATP5F1E, ITPK1, FTH1, NCF2, LSP1, SEC13, COX8A, PSMB9, TRIM72, SFTPA1, QSOX1, PSME2, STX11, RPS17, ATIC, TUBB2B, LYN, COX5B, EMD, EIF4EBP1, SCD, TTC1, CCNI, SON, MARCO, INO80C, SUB1, HEXB, GRN, PRELID1, BAG1, RPL8, CD9, AKIRIN2, CHMP5, RPL18, TRIM22, ABCG1, SF3B6, RPL27A, RNASE6, CHI3L1, MGAT1, IRF1, HBEGF, ACAD10, UQCRC1, NOP10, MRPS21, RPL7A, CPQ, YIF1B, EIF3K, GBP3, PAK2, MED10, FYTTD1, CNPY3, IFI6, PLAAT4, CSTB, TPM4, ANXA11, TMCO1, PNRC2, ACP5, CKS1B, COX7C, ELOA, TAGLN2, ABHD12, RAMP2, URI1, ABHD14B, TEX264, MGST2, RELN, BCL2L1, DHRS7, GPR34, CCT8, SDF4, LY86, RNF7, PSENEN, TCF25, CDK4, GSTP1, ATP5MC2, MT-CYB, PSMA2, RBM39, COX5A, ACO2, RPA3, BLVRB, RPL38, C1QBP, HACD4, TYROBP, ETS2, COX7B, CTDNEP1, RWDD1, FLYWCH2, EPSTI1, SRP14, CERS5, GLTP, PARVG, SP100, JPT1, PSMB8, ZNF428, BIN2, GADD45A, SLC1A5, RPS4Y2, EEF1B2, ILK, ATP5MG, SMPDL3A, NDUFC2, RACK1, RTL8C, ZMAT2, UBXN4, NAP1L1, DDX24, CD37, RIT1, EMP3, RPS20, NAGK, SRRM2, ARF6, CAPG, RGCC, DNASE2B, PLAUR, CDC42, JTB, GUK1, VDAC3, ATP5F1C, CD74, PSMF1, OLA1, RAB1A, CSNK1A1, RPL39, FDX1, RPL22L1, FABP4, MIMS2, CXCL16, AP1M1, PPCS, CD63, RPL35A, PTMS, PPP1R18, ADI1, URM1, MRPL11, OST4, CTBS, RNF103, LSM4, AKR7A2, POLE4, CAMP, TAPBP, RAB7A, TMEM134, RBM8A, MRPS26, HCK, TGOLN2, CIAO2B, PKN1, ATP6V1B2, CNBP, ATG5, MEA1, EIF3E, HNRNPH2, BZW1, RPL12, CTSA, DNM2, NAA10, VPS29, GET3, PSME1, RPL5, CLNS1A, HAX1, RPL24, CYC1, SLX1A, TMBIM1, NR1H2, BOLA3, RBM17, HDDC2, NDUFB3, LTA4H, CINP, RPS5, APOC4, FNTB, TPM3, SFPQ, HIKESHI, MRFAP1, OCIAD1, RSL24D1, MNMIP1, ADIRF, GTF2H5, FCGR1A, EEF1G, PDCD5, CAPZA2, RPS24, FDFT1, RPL28, LDHA, TRAPPC5, PPP1R11, M6PR, ACTN1, TMED9, ATP6V0D1, PRDX6, PPP1R15A, WAS, AP1S2, ZEB2, MSN, CCDC59, PGLS, YY1, SAR1A, ATP5F1D, PSMD9, SRSF9, ARHGAP18, PYGL, NT5DC1, EIF1B, DBI, SMDT1, GNPTG, RPL4, KLF6, PSMB7, SHISA5, MCUB, UBE2E1, CLIC4, TMEM9B, RPS4Y1, EIF3H, EIF5, NDFIP1, ENO3, C5AR1, PLEKHB2, CD53, ARHGDIA, RPS26, ERCC1, HYPK, SNX6, MGP, SNX3, CBR1, APOC2, PGC, PSMD7, CHCHD2, ANXA5, UBE2B, SPMIP1, RPN1, EIF3L, CD44, NDUFS6, IKBIP, PPIA, CAPZB, ADGRE5, SFTPB, DNAJC25, WTAP, ITGB2, PLSCR1, HNRNPDL, SNX17, DAZAP2, CLTA, SPTBN1, RARA, HEBP2, RPS19BP1, CXCL3, ARL2BP, PTGDS, LITAF, MRPL52, RAB2A, FCN3, IL1B, ATP6V1D, UCP2, SRSF11, IQGAP1, SLC25A4, EIF3G, EEF2, POLD2, PSMB10, HIBADH, XRCC6, RNASE1, MGLL, HINT1, TUBA1C, APOC1, TUBA1A, UBE2R2, HOPX, C1QC, HNRNPK, NDUFA8, NCBP2, DARS1, LSM7, RPL22, SYNJ2BP, IK, RNASEH2C, SORBS3, RPS27L, SLIRP, CAT, PLAC8, CD164, GLUL, ELOVL5, LAP3, PHPT1, TLN1, ALAS1, STK17A, VAMP3, NPM1, SERINC1, MKKS, HSD17B4, EIF1AY, IFI27, CD36, NDUFV2, ATOX1, SPTSSA, MAPKAPK3, CIRSR, MARCHF2, HOOK3, MRPL57, GIMAP4, S100A2, SELENOK, MRPS15, GSN, CZIB, NAA38, MX1, ZFP36, RAB18, CASP1, OSBPL2, SCPEP1, MRPL10, QARS1, GAPDH, ATP5PB, PSMD4, ACSL4, KTN1, TMEM14A, MRPL53, DPY30, TXNL1, NDUFA12, PTPRC, PPP1CB, SH3BP2, TRPV2, BNIP3L, CIB1, NDUFB9, RPS15, GCN1, DPM2, NUDT3, KXD1, TIMM8B, ATP6V1E1, TSG101, HPGD, NANS, PRKAR2B, ATP5IF1, RPL10, NOP53, STAT1, DBNDD2, CTSD, MAP3K13, DRG1, PRDX5, SNRPD2, ITGAX, TMEM123, TMBIM6, APOE, RPS14, MATR3, NPTN, KHDRBS1, RAB11B, SNRPG, SYF2, SNX10, IL13RA1, RAC2, ARL11, APOL2, AIMP1, MT-ND4L, TMEM65, RARRES1, MVB12A, PNKD, PSMA1, RPL6, LYZ, SFTPC, ATP6AP1, CCT3, PAIP1, PFDN6, DOK2, LAIR1, ATP5MJ, HSF1, NDUFS7, ZC3H10, LRRFIP1, MFF, RPS23, TAF9, DUSP5, MCEMP1, SERPINA1, P4HB, MRI1, RPL35, RALBP1, AIM2, SH3BP1, ZFP36L1, BECN1, SPATS2L, PRCP, REXO2, COMMD4, LMAN2, TPT1, PTPN12, RPS9, RPL13, ENSA, ALOX5, BCL7B, HADHA, RPS29, LGALS3, ITM2B, FAU, LGALS3BP, STUB1, B2M, MAPRE1, CWC15, PET100, BABAM1, SPARCL1, DHRS1, SSR4, ENY2, CAMTA1, UBE2I, RPL3, EIF3M, SSR1, SMC6, CANX, UBE2L6, ALDH3B1, PARK7, PSMC5, HNRNPR, LAMTOR5, HVCN1, FKBP1A, CTSS, PRKAR1A, CD52, COX6C, SRSF5, TIAL1, COPRS, ABHD5, CEBPZOS, RBMS1, FERMT3, HNRNPH3, CMTM3, LILRA3, OSBPL8, RAB11FIP1, ARF4, PSMA6, SNX1, BAIAP2, NDUFS8, CLEC4A, CCL18, NUDT21, RNFT1, OSTC, PTPN6, SPG21, FKBP8, MOCOS, SERBP1, WDR13, FNBP1L, YTHDC1, CD163, EIF4B, RPL19, DSTN, LRPAP1, ARF1, RPL27, SCARB2, PGK1, CARS1, TMEM50A, CMTM6, YBX1, IGBP1, HSD17B10, PSMC4, SMIM29, RPS18, MGMT, GADD45GIP1, SMAP2, PHLDA2, IRF9, CHIT1, ADA2, PSMB4, NDUFV3, ODAD3, RTRAF, UBE2N, ZNHIT1, TBC1D20, XRCC5, ANAPC11, CEACAM5, ERH, RPLP2, RPLP1, CXCL10, NDUFAF3, NCF1, DCTN2, ZYX, RAB31, TOMM20, HADH, RPS8, FTL, SPCS3, AARS1, SHTN1, SRSF4, CLEC12A, RPL15, SEC62, LILRA5, MORF4L1, MTDH, NFKBIA, RBX1, TAX1BP1, MBNL1, NCOA4, EIF3J, UBB, CLTB, RALA, SMS, BTG1, SPCS1, AKR1B1, GPR137B, PM20D2, MGST3, TNFSF12, IGFBP4, RPL26, FOS, PYURF, GLIPR1L2, NUCB1, PILRA, RNF167, OSBPL11, IGSF6, RPN2, KRCC1, RNF130, BAG3, LAMTOR2, MBD3, PZP, RTN4, COXFA4, CYCS, PDAP1, PABPC1, CD320, ATP6AP2, NDUFB8

Column: ppat.1012456.s006.xlsx-CD163_MRC1--Unnamed_0
Genes (263): RNASEH2B, NUB1, ADA, PRCP, FGD4, MYADM, BST2, CALR, ARNT, PLAUR, GPRIN3, GBP3, KLF4, HSPD1, TNFAIP2, PPP1R15A, CXCL10, MID1IP1, MT-ND2, OAS2, PID1, GPX1, CDA, PTX3, APOBEC3A, SLC11A2, FOSB, CYTIP, INPP5D, CYCS, ATP1B3, S100A10, EREG, RPS18, VAMP5, CD83, EIF3G, UPP1, PLVAP, ZFP36, PLAC8, FNBP1, MAML3, HSPH1, GBE1, SLC36A4, RASA2, IRF9, MT1E, HSP90AA1, ISG20, CTSH, PSMB9, G0S2, TAGLN2, AIM2, DUSP2, AGK, PARP6, BCL3, DSE, RNF213, RNF19B, GJB2, PSMB10, SLC2A3, STX11, PSMB8, VSTM1, H2AC20, EIF3L, SIGLEC6, LPXN, ATP2B1, CASP12, PLAAT4, KDM6B, MYOF, ITGAV, ICAM3, PARP14, IFIT3, RPL37A, LRRK2, MMP19, TFPI2, LAP3, NAGA, STAT2, SERP1, CD4, ARID5B, ATP6V1A, LPL, ABCC1, IL1B, FOS, CIMAP1B, MICB, PTGS2, IL1RN, ADIRF, S100A9, NFKB1, MT-ATP8, LMNA, LY86, HERPUD1, RPL6, TGFB1, SP110, RPS2, TIMP1, BAG3, VMP1, MALT1, MAFB, GRAMD1A, MT-ND4, ANXA2, DNMT1, TMEM51, UNC93B1, MOB4, WTAP, PSTPIP2, IRF7, APOL2, FKBP5, IFIT2, CKS2, PMAIP1, SCN2A, GPAT3, SYTL3, GPCPD1, PM20D2, LDHA, IFIT1, GBP7, ATP1B1, DNAJB1, OAS1, FNDC3A, STEAP4, IFI27, CTSB, HERC5, CRIP1, SFTPC, GIMAP4, HMOX1, ABCA1, SSH2, RIGI, GPR183, S100A6, SNX9, UCP2, IFI27L2, ZNF703, RNASE6, TPK1, SPATS2L, OASL, ARID5A, APOL6, PSME1, EZR, POMP, COXFA4L3, ERO1A, ISG15, SYN2, IRAK2, MT-CO2, SPATA2L, CCL3, C5AR1, ALDH3A2, SDCBP, ARSG, B2M, TFPI, LAIR1, POLR1F, VCAN, NAPA, NABP1, CD14, PEBP1, GNA15, DHRS7, NCAPH, SLC16A10, THBS1, ARG2, UBE2L6, CEBPD, IFNAR2, TRPS1, CD52, FCN2, ZEB2, MX2, MT-ATP6, AREG, YBX3, GSAP, MT-CO1, IFI6, IRF1, ABTB3, CXCL3, HBEGF, SP4, CD36, JAK2, ALOX5AP, MT-ND4L, PLIN2, EPSTI1, SOCS3, PICALM, C3AR1, KYNU, BIRC3, FGD2, IER3, IDO1, NUFIP1, PTPRJ, ANTXR2, CD68, MX1, CYP3A5, PTGER4, IFI44, CXCL8, FOLR2, ZFYVE16, RPS20, ID2, PLP2, ATF3, DDIT4, TLR4, SSBP2, ZFP36L1, MT1X, RPL9, TCF7L2, CD44, IL1RAP, SAMSN1, IFI44L, CELA2B, STAT1, NRG1, PSME2, TREM1, S100A8, GADD45B

Column: ppat.1012456.s006.xlsx-CD163_MRC1-Unnamed_0
Genes (682): CXCL11, LYZ, GLRX, EPS15, GAPDH, RHOB, EIF1AY, TREM1, GGNBP2, HSPH1, FOLR2, CCDC71, GSTP1, HTATSF1, RPS20, SLC15A4, ATP9B, RPS5, UFM1, RGS2, FBXO6, PLD3, ABTB3, FAM107B, HACD1, ATP6V1A, VAMP5, TBCB, CDA, IER3, AVEN, VAT1, CCDC88A, IL6ST, AHI1, APP, SIK2, ISCU, P4HB, SLAMF7, COX7A1, SERPINA1, ACO1, RGCC, RERE, SH3BGRL, SPTSSA, PTPN1, VMO1, LAP3, RDH5, COX5B, TAMALIN, APOBEC3A, NHSL1, ATOX1, UPP1, ACTG1, PSMA5, RBM25, UCP2, SP100, AKR1B1, TBC1D9, GALNS, TIMP1, SNRPB2, MX2, CFAP36, DDIT4, TBC1D4, NUDT21, PEBP1, SESN1, DOCK4, GCH1, ZNF358, NUMA1, TNIP3, SPARC, ESCO1, EEF1A1, CD52, CCL20, LAIR1, NSD3, CD37, TNFAIP2, MOB4, AOAH, EPSTI1, IFI16, HMG20B, EGR1, IFI44, SCARB2, PPP1R15A, EEF2, RPL27, NHERF1, PMPCB, AIM2, LRP1, PNP, ATF3, ATP6V1E1, SAMSN1, CAPG, PLEK, GSTO1, GPSM3, KYNU, PLAC8, SLC16A10, RPL22, CKLF, DRAM1, UROS, HSP90AA1, BACH1, ID2, PTPRJ, SPRED1, MPP1, SLC2A5, LAMP1, TNFRSF10B, PRCP, PICALM, PTK2B, NPC2, MPC2, SPCS1, CMKLR1, RRBP1, HACD4, SF3B6, RNASE6, SLC3A2, MX1, MYOF, GBP7, JUNB, ECM1, CHD3, MCEMP1, PHLDA2, NR3C1, MAFG, AGPAT3, ADH1B, C5AR1, GSTM4, PLTP, CSF3R, FLNA, MT1E, ZEB2, DELE1, GIMAP6, COXFA4L3, PHB1, ETFA, ASL, TRIM44, KRIT1, SPG21, RPS18, SNRK, TRIP12, RPL23, LGALS3, RALA, NMI, POLR1H, DECR1, OAS2, INTS5, PARP9, ZNF267, DTD1, FNBP1, CD274, CREG1, CHMP2A, IFNGR1, H1-0, TNF, CD63, AFDN, FDX1, PSMA6, TNFRSF10A, PRRC2C, MAP2K2, SSNA1, RPS23, IRF1, RAB2A, CD69, MAEA, CDK14, VWA8, RPL4, IL1A, CTCF, TSPAN33, LTC4S, FHL1, RPL19, EIF4B, TMEM51, ANTXR2, IL2RA, PPP2R3C, ABHD5, TM2D3, MT-ND4, SRGN, PLCB2, AKR1A1, AIP, MT-ND4L, RPS6KA3, CHIT1, SYF2, NDUFB9, GADD45B, SLC8A1, HADH, NDUFS6, ADAR, SEC11C, MANF, MYO1E, S100A4, MRC1, SIGLEC1, CIMAP1B, CRIP1, MMP19, COPE, ANXA2, SLC31A2, EMP3, NEURL3, RELL1, B2M, MAP4K1, MARCO, PSMF1, PRDM1, ARL6IP5, MRPS18A, S100A2, MAN1A1, COX7A2, NFKBIA, ZFP36L1, TBXAS1, IDO1, TSPAN14, IL18BP, NUFIP2, IFIT1, CCNH, SUB1, RHOQ, GLUL, NMRAL1, DSE, HVCN1, GNG5, APOC1, AGA, CYP3A5, RNASE1, MT-CO2, FAM162A, IGFBP7, RNF19B, LTBR, GNL2, COLEC12, MICOS13, HERC5, SRRM2, ATP1B3, PLAU, GPR183, CKS2, TARM1, ICAM1, GNPDA1, FPR3, CD36, FILIP1L, ADIRF, NDUFS8, SQSTM1, PID1, RGS1, MAP4K4, IL10RA, CTSC, GNS, PTEN, NIBAN1, MT-CO1, BST2, MARCHF2, BCL2A1, SYN2, ANXA5, RPS16, NDC1, PDLIM1, NDUFB4, JAK2, IFIT2, ERLEC1, SEC61G, FCGR2B, MAPKAP1, C1QB, APOBEC3D, S100A9, UQCRQ, RPL32, ZC3H11A, STAU1, PVRIG, HSPD1, PDCD4, GBP3, DNMT1, PTPN12, DESI1, CD86, CALM3, ITM2C, ETV6, PLAAT4, GCN1, HERPUD1, KLF3, ATG12, MT-ATP6, CCL2, CDH1, SERPING1, RACK1, MVP, CRTC2, PLAAT3, SLC7A8, DENND5A, ANAPC13, TNFSF8, EVL, HMGB2, NT5C3A, SERINC3, IFI30, ILK, EIF4EBP2, PSMB2, PSMB8, VCAN, APOC4, APOL2, SP110, PTGER4, MT-CYB, PROS1, PIK3AP1, SLC40A1, CCNI, RPLP1, CTSZ, RAB20, GEM, SAMD9L, SLFN5, ABHD12, KLF4, PSMD2, BHLHE40, ANKRD22, FTL, CTSD, CEBPB, APBB1IP, IL18, HSPA9, IFI44L, ABCA1, DAB2, LSM6, NLRP3, BIN2, LONRF3, UBE2L6, UQCRC1, IFI6, CXCL10, TTYH3, CD83, DNASE2, PRPS1, EXOC7, SMNDC1, DNAJA1, ERH, DNPEP, UNC93B1, BCAP31, DNAJB6, ITM2B, DDRGK1, GIMAP4, CCDC85B, IER5, PIM3, HBP1, MS4A6A, KDELR3, ACER3, GPR65, RNF114, LZTS2, ANXA1, CAV2, CTSL, FOSL2, ADD1, CD38, CHI3L1, PSTPIP2, RTN4, PDLIM5, URM1, HCLS1, LNPEP, FCN3, MCTP1, MT1X, ETS2, SFTPA1, RIGI, SMIM15, RPS9, CCL4L1, DENND4A, PCED1B, PALLD, SIGLEC5, SFT2D1, MMADHC, IFIT3, SARS1, DNAJA4, GYG1, IRF7, RARRES2, SLC25A51, PABPC1, DST, KCNA3, KCNH7, RPL15, YWHAH, DYNLL1, ARAF, NRM, MBNL2, PLEKHB2, SDHAF4, PLIN2, TAGAP, LGMN, PDE4B, MAP4, SFTPC, ATP2C1, TNFAIP3, IKBIP, SEMA4D, GCNT2, DTNB, VEGFA, BAZ2B, CTSH, ATP6V1G1, ATP6V0D1, C1QC, RSL24D1, APOE, NEIL2, TMBIM6, STAT1, HSPB1, PDZD11, LAMTOR2, RNF213, NAMPT, ARRDC3, POLDIP3, CFP, RPS6, SAMD4B, CCL18, RPN2, PSME1, TNIP1, OSM, ISG20, CTSB, RPL23A, LXN, FAM20C, TMSB10, DNAJB1, IL1RAP, ADIPOR1, APOL6, CCL3, HSPA5, TMED2, MNMIP1, EPN1, BAG3, HIKESHI, BICD2, SERPINB1, IFI27L2, SUCNR1, GPR34, ITGAM, MYNN, NNT, COX6B1, RGL1, SMPDL3A, AGER, PSMB10, IL1RN, DPH2, UBQLN1, CTNND1, RBMS1, AREG, IFI27, AP3M1, TNFSF13B, PTGES3, SMAP2, THOC1, ISG15, NDUFB8, PPP3CA, IL7R, CNOT2, OAS1, ACAD10, NCF1, PTAFR, PKIB, EREG, PLAUR, PSMA2, BCL2L2-PABPN1, ADAP2, LTBP4, TUT7, PECAM1, SMS, MRPL39, TLR4, PSMB9, CXCL1, HNRNPA0, CALCOCO2, THOC6, PARP8, MMD, HCK, MT-ATP8, ZFP36, PLA2G4C, ARL8A, RPL24, TBC1D14, S100A8, CXCL3, ACSL1, NAPA, NXPE3, XAF1, ZNF787, CNPY3, CNOT8, ANP32E, CD163, PLK2, RNF5, CD14, MYDGF, SHISA5, LY86, AP1S2, DCAF8, INSIG1, TSC22D1, NIT2, SCPEP1, RPL3, YEATS2, FOS, AURKAIP1, THYN1, SFTPB, SNX10, NQO2, GRB2, YJEFN3, VSIR, TNFAIP6, MPZL1, RPL6, ARHGAP31, MAGEH1, NR4A2, CALD1, MAT2A, ALOX5, LYN, SRP54, IGFLR1, SGMS1, OASL, NUDC, UBE2E2, RPL13, IRF9, GPX1, SHFL, FLOT1, FGFR1OP2, ATRX, TFPI, AK2, B3GNT5, ATP1B1, PLSCR1, SCD, TFG, EIF3L, UBE2I, PSME2, TNFRSF1A, LMNA, IL10, ANAPC11, JDP2, ANPEP, BECN1, FBXW7, FCGR1A, LSM2, CD93, TOMM7, MPEG1, SDC3, CALR, ZNF22, IL15RA, ARHGAP15, HNRNPH2, PELI1, SGK1, DUSP2

Column: ppat.1012456.s006.xlsx-CD163_MRC1_TREM2-Unnamed_0
Genes (338): BATF, COX5B, CD5L, ANKRD12, MICOS13, SHISA5, ICAM1, QKI, MARCKS, JAG2, NAGA, SOCS3, INPP5D, CYCS, TSC22D2, C1QB, BIRC3, AOAH, IFI27, ISCA1, PRR13, NFE2L2, ARL5B, ADGRE2, TAF4B, TSC22D3, GPR183, SLC16A10, CD69, CHRNE, B2M, IRF9, SLC11A2, NLRP3, APOL2, KDM6B, PML, PDK4, CD52, RNASE1, SCPEP1, TANK, SOD2, ELOC, COXFA4L3, HBEGF, GUK1, RPL6, RALGAPA2, DPYD, CD58, SAV1, BCL3, CPQ, IFI44, SWAP70, MOB4, CCL18, SPTBN1, CD1A, THBS1, GIMAP7, MTHFD2, NCF1, SERTAD1, KLF6, FNIP2, IFIT3, JUNB, CD36, CELA2B, SNX29, IPO7, DNTTIP2, RPS4Y1, ISG15, GPNMB, NABP1, RALA, COX8A, ABCA1, MRPL33, NCF2, GPC5, FKBP5, BCL2A1, RETN, MAMDC2, IRF7, PSMB9, KDM7A, MANBA, TXNIP, EFHD2, PLAAT3, GLRX, HCST, CD274, ATP2B1, FBXO11, CISH, FTL, ATP1B1, CD163, IFI44L, RNASEH2B, RBM47, UPK3A, TLR2, ARHGAP24, TSPAN4, LYVE1, AREG, GZF1, MX1, LAPTM5, VPS13B, C1QC, RGCC, STAT1, FCGR1A, SDC3, PLAC8, PDLIM5, SQSTM1, PPP1R10, PLD4, ACTG1, SP110, MT-CO2, CNPY3, WDR13, GRK3, KIF5B, JMJD6, OASL, TNFAIP3, FARP2, MYO1E, BACH1, MX2, PLEK, TFRC, CASS4, MT-ATP6, ID2, MT-ND4L, PSME2, GIMAP4, SCAF11, PCF11, CD40, UBE2L6, ITGA4, RPSA, LXN, PEA15, CYSLTR2, GBP7, ALCAM, CTSZ, MT1X, RELB, EPB41, ENTPD1, IFIT2, GPR137B, DYNLT1, EPSTI1, IFI27L2, APOBEC3A, CEBPD, CTSL, CXCL8, MEF2A, PARP8, IFNAR2, HSPD1, STEAP4, GCNT2, DUSP2, CRIP1, ARHGAP10, PTPN18, IRAK2, CASP12, IFIT1, KMT2C, ACOT13, KMO, PTPN1, VSIR, RARRES1, IL1A, HERPUD1, PTX3, CD46, SERPING1, IFI6, LIMS1, KLF4, POLR1F, ASAH1, TAX1BP3, ZSWIM6, NIBAN1, SCN2A, PM20D2, IGFBP7, SDCBP, WTAP, MT2A, ATP1A1, MS4A6A, GPBP1, MICB, PLAAT4, ATP6V1A, NUFIP1, IFI16, DNPEP, RAB7B, CTSH, EREG, SERPINB9, CD84, TNFSF10, HERC5, EXOC3, TGFBI, NEURL3, CIAO2A, IL1B, SPAG9, ARF6, MARCKSL1, PAQR8, ITM2B, EAF1, KCNMB1, RBBP8, RNASE6, DDX60, YTHDC2, TSPO, KYNU, RPL37A, RNF213, CXCR4, KLF2, MB21D2, CXCL3, MT-ND4, LITAF, MIER1, LGALS3BP, GBP3, IRF1, CCL17, APOE, GNG5, EGR2, TRAF1, SEMA4A, TAMALIN, ARNT, SAMSN1, TGFBR1, LSP1, REL, CLEC5A, CIMAP1B, VAMP5, PLAUR, MRPS15, GPS2, LILRB5, H1-0, SOCS2, YJEFN3, PER1, LIPA, MT-CO1, NSA2, UNC93B1, NFKB1, RPS2, NRROS, TRIB1, DSE, HSD17B4, EMP3, OAS2, AKR1B1, ARHGAP31, GSN, JMY, PTBP3, TNF, OSM, GBE1, SNRNP200, PXDC1, SLC8B1, PSME1, SLC29A1, SERP1, PLAU, SRSF1, PSMB8, NRP2, LMNA, XAF1, GPR84, PROS1, JUND, RAB8B, APOL6, RGS1, ATP2C1, CD1C, ZFP36, FOS, CD68, DDIT4, MT-ATP8, RPS20, AFF1, CTSC, MAP2K3, ETV3, SERPINA1, CCL3, PTGS2, TNFSF13B, IL7R, IL1RAP, AHNAK
